Paper: PMC4808592
Gene lists read by software from the paper's tables and supplementary files (Rummagene). Names were converted to human gene symbols, whatever the organism studied; row order is not kept.

Column: v1.xml-Table_1-GENE
Genes (6): LAMB2, LMX1B, NPHS1, NPHS2, PLEC, WDR73
